Paper: PMC7237503
Gene lists read by software from the paper's tables and supplementary files (Rummagene). Names were converted to human gene symbols, whatever the organism studied; row order is not kept.

Column: 41467_2020_16126_MOESM4_ESM.xlsx-2D_BIC_LN_p0_05_FC1_5-Gene_names
Caption: parental LNCaP and ARI-resistant cells, cultured in both 2D and 3D conditions (Supplementary Data **1**)  Supplementary Data 1
Genes (190): ATP5IF1, DLD, HMGN5, RGS10, DDX46, TUBA1C, NUDT21, PPM1A, KLK3, TSPO, GSTM3, NT5C3A, MAGEA4, BCCIP, PDLIM5, SDR39U1, IGF2R, NTPCR, UAP1, TPT1, LRPAP1, LYPLA1, VDAC2, ASS1, MAPK3, FKBP5, PCBD1, G6PD, NCSTN, SON, RPL27A, MYCBP, ACSL1, EPS15L1, WARS2, GGH, REXO2, EPHX1, COASY, DARS2, NUDT19, KRT18, TMEM205, FOXA1, DSP, WBP2, IARS2, PML, ALDH2, HSPB1, GLG1, PSMD9, PSMB3, RPL36, DECR1, MAT2B, ENY2, SDHB, ACOT13, RPL22L1, FAH, B2M, FLAD1, LDHB, UBA2, TOR1AIP1, SNRPC, GOSR1, MACROD1, TOP1, NQO1, VTA1, IFT25, RAB35, USP15, ALCAM, EZR, PGD, SOD2, NASP, EIF2B3, MARCKS, CYB5R3, RPS19, RPL28, PURA, UBQLN4, NADK2, TAGLN2, MME, TBC1D15, DPYSL2, SLIRP, RPL37A, TST, SLC1A5, FLYWCH2, PLAA, YIF1A, MAOA, LGMN, VIM, AIDA, PIN1, MTA2, SMARCE1, SART1, TWF2, AKT1S1, MRPL53, TOP2B, PSMB2, ARFIP2, HNRNPDL, HIBADH, TFAM, TP53RK, LSM14A, RPS7, GORASP2, TM9SF4, FKBP3, OXCT1, SEC24D, GALK1, ANP32E, H4C1, MYO1C, PDS5A, BPNT1, KLC1, ADRM1, GFUS, HLA-C, IGFBP2, UCHL5, CERS4, ATL3, SQOR, PTGR1, RPL34, FIS1, FKBP11, FUS, C1orf116, ARF5, TKT, MYO6, RPL35A, DDX28, PHB1, ANP32B, PTGR2, CARS1, MAP1B, FLNB, MDC1, SLK, DNAJC9, USP5, BROX, NHSL3, PRKAR2B, SNX5, UGDH, ARG2, SF3A2, DDX21, HSD17B8, RTRAF, ASPH, ISG15, SNX1, LEO1, CRIP2, TBC1D5, ARL3, DHX36, NT5C2, RBM15B, ALDH3A2, ATP6V1B2, HAX1, CD59, HNRNPK, TXNDC17, PLCB4, RPL23, SNRPA, ATP1B1

Column: 41467_2020_16126_MOESM4_ESM.xlsx-2D_APA_LN_p0_05_FC1_5-Gene_names
Caption: parental LNCaP and ARI-resistant cells, cultured in both 2D and 3D conditions (Supplementary Data **1**)  Supplementary Data 1
Genes (266): PLCB4, PTGR2, PFDN6, MTX1, RPS7, FLNB, HID1, CPNE1, TPR, HYOU1, EXOSC6, DECR2, DYNLL1, POLR2H, DNAJA1, LANCL1, H4C1, GSTK1, SNRPD3, JAGN1, MEPCE, USP5, SNTB2, VASP, PHF5A, LRPAP1, MRPL53, CD59, AGK, AIDA, DHX36, NCAM2, DNAJC9, HSD17B8, SEC23A, TM9SF4, ANP32B, BDH1, HNRNPA0, SMARCC1, THRAP3, PPID, GLG1, CFL2, PSMC3, AP2B1, YBX3, NAP1L4, TXNDC17, EPHX1, NCSTN, SEC63, WDR12, TPT1, CDK4, UCHL3, FLOT1, TIMMDC1, THNSL1, ERGIC1, EIF3J, HBS1L, RPL37A, STIM1, GALNT2, MIA3, PTGR1, AK1, RAB11B, RAD23B, ATL3, UFL1, HADHA, CIAPIN1, MKI67, B2M, MTDH, TRNT1, DCPS, CDV3, SEC24D, SLC16A1, EDF1, TMEM205, BPNT2, USP15, TFPI, MRPL17, DBN1, TSPO, OPA1, CBX3, CTSB, DPYSL2, RBM8A, MAGEA10, CUL4A, TST, FAHD1, NSF, MRPS18A, SCOC, FKBP11, GPD2, PRUNE2, TAGLN2, CTNNB1, NID1, SLC1A5, ENO2, SLC25A1, EIF3H, HIBCH, MSMO1, DARS2, PBDC1, SMARCE1, PDXK, SCARB2, MYH9, FOXA1, DHCR7, VIM, PPM1A, TOR1AIP1, TUFM, NUFIP2, ATP13A1, IGF2R, MCTS1, CHDH, CDC5L, PIN1, EZR, SNRPA, POLR2C, CYCS, CHORDC1, BCAP31, ABHD10, NUDT21, PPP5C, PDLIM5, RPS19, ABCD3, GTF2F2, PAFAH1B1, GFM2, STOML2, TMED4, OCIAD1, TAMM41, TMED10, PCMT1, PSMB2, NADK2, VAPA, CNOT12, PSMD12, NIPSNAP2, LCP1, NAP1L1, NARS1, LEO1, GLYATL1, SMNDC1, OCIAD2, PRPF38A, SPRYD4, VAT1, SF3B4, RPS27L, FIS1, EEA1, TCERG1, FAH, EIF1, SRSF9, NDUFS6, NUDT5, POLR2I, CCDC124, NUDT19, RPL26, LAMC1, CDH1, MAGT1, AMACR, SQOR, RPS11, MAT2B, GLO1, STEAP2, ASPH, PYGB, C1orf116, VTA1, SON, ATP1B1, MRPL4, PCBD1, OSBP, CBR4, IFT25, RPL36, BTF3, MT-CO2, USP54, VBP1, KLK3, IDH2, DECR1, CTSD, SUCLA2, IARS2, YTHDF2, DSP, CYB5R3, COPG2, RPRD1B, BPNT1, MYO6, PGM2, GCLC, MTAP, TUBA1C, REXO2, GALK1, HINT3, RPS21, CYB5R1, LDHD, RGS10, BROX, VDAC2, CTNNA2, SH3GLB2, ALDH9A1, AP1G1, NLN, RPS12, FKBP3, VKORC1, NASP, ME2, MYO1C, ATP1A1, UAP1, PPCS, COASY, ALDH3A2, RAB10, DCTN2, UBA2, CPNE3, CHPT1, NT5C3A, SDR39U1, PGP, GET3, FDXR, STX5, CLTA, IVD, UTP18, HINT1

Column: 41467_2020_16126_MOESM4_ESM.xlsx-2D_ENZ_LN_p0_05_FC1_5-Gene_names
Caption: parental LNCaP and ARI-resistant cells, cultured in both 2D and 3D conditions (Supplementary Data **1**)  Supplementary Data 1
Genes (605): UBA6, TMA7, GLG1, TIMM10, AHCY, RPS15, SRP14, HSD17B8, EIF5B, EIF6, GFPT1, PFKP, CANX, MIF, EIF4A2, KLK3, WBP2, CPPED1, HNRNPA1, DIABLO, SLC25A12, ARF5, PTMS, SEC22B, PLEC, HK2, ABCF1, THNSL1, AKAP1, ERP44, GNAS, BRIX1, EXOSC1, ANP32A, RPL37A, CHTF18, TFAM, ATP1B1, SHC1, STOML2, PFN1, PRCP, PRPF40A, MECR, PFDN1, ANXA11, HSP90AA1, RTCA, NUP210, KRI1, NDUFB4, S100A11, SRSF10, YIF1A, SH3BGRL, GSTM3, PPIF, CHMP4B, SF3B6, STIM1, TMEM165, EIF3B, CTNNA1, MYBBP1A, ZNF622, UBE2K, ATOX1, SMS, UGDH, MSMO1, POLR2H, PPID, FAHD1, CFL1, HDDC3, ST3GAL1, NDUFB11, SRRT, OGFR, ATG7, KGD4, CKAP5, HNRNPH1, PITPNB, LSM14A, NOP14, SMARCE1, SRSF2, SOD1, TMED2, LEO1, ERH, SF3A2, PDCD4, GALNT2, CTSH, DHRS7, SLC16A1, FAM3C, HIBCH, UGGT1, LRRC47, GM2A, SDF2L1, LYPLAL1, TRUB1, SF3B1, AP1G1, H1-0, TOLLIP, SRP54, PCCB, TP53RK, ACSM3, MRPL49, SLC3A2, CTNNB1, DDOST, RBMX, EPHX1, PYCR2, PDS5A, CSRP1, PFKL, PSMA5, IAH1, HOXB13, UBXN1, MCM3, DDX1, UBA1, DYNC1LI1, GPD2, ANXA5, DCUN1D1, RNASEH2C, GGH, DECR1, MRPL14, UBL5, STAM, UTP3, ADSS2, UCHL3, GSS, ERLIN2, MCM4, CPSF7, IMPDH2, CMC2, ECI2, CHCHD3, EXOSC10, STEAP2, SCARB2, OGDH, ALDH1B1, PRRC2A, PC, TIMMDC1, FASTKD4, FARSA, DEK, POLDIP2, HSPA14, XPOT, COQ9, HSDL2, UBE2L3, AFG3L2, DPH5, CHD1, IFIT5, AFF4, NUCKS1, GNPNAT1, OSBP, PPP2R1A, IFNK, NARS2, SF3B5, RNH1, CAPN1, FN1, TWF1, CYB5R3, DNM1L, NHERF1, GALE, MYO1C, NUP214, MCTS1, ATP1A1, IQGAP2, DHX15, VAPA, RAD23A, EXOSC5, TM9SF2, PDCD6IP, H1-10, COBLL1, PYCR1, DCTPP1, NAP1L1, SEC24C, ACAT1, GSR, AHNAK, CAND1, ETFDH, CLTB, NIT2, COPG1, AGPS, FASN, RALA, AMACR, CCT3, PRRC2C, NQO1, PLPP1, BSG, PRPF31, DYNLL1, PDIA6, ALCAM, PSMC5, ATP5IF1, EIF3F, LRRC59, LDHD, ACACA, ACADSB, APRT, RDH13, LMNA, CDK4, BDH1, RAB10, EML4, LRPPRC, RPS11, COPA, PDAP1, MAGEA10, PTRH2, ATP13A1, PPP2R5D, TRIP11, RAB18, CARS1, LANCL1, TIAL1, SCAMP3, TIMM13, HNRNPU, CSTB, CYB5A, AP2B1, RPL18, EDC3, NASP, TFRC, PRKDC, EIF2B4, FLOT1, ABCD1, CWC15, ARPC3, IDH1, ERGIC3, ACAT2, CBR4, FKBP15, ARPP19, ELOC, ABCE1, PLS1, CDH1, TRAF2, SEL1L, NDRG1, GLO1, EARS2, MRPS14, NHLRC2, DPYSL2, PPP5C, IDH2, NID1, TRIM25, GCN1, TM9SF4, G6PD, HDLBP, SPON2, NUDT19, PGLS, TOM1L1, MME, GTF3C5, SYNE2, EWSR1, PSIP1, SACM1L, SEC24D, TTN, PLAA, DYNC1LI2, TPT1, BCKDK, GYG1, NHSL3, NR2C2AP, MRPS28, CLUH, GCSH, SDR39U1, NUP155, OCIAD1, RPN1, PBK, SUCLA2, GSTK1, TUBA4A, NENF, SPCS2, ITPA, LCP1, CRNKL1, STT3B, CTPS2, TTLL12, RNPEP, PDXDC1, PSMD9, RTN3, BST2, SFXN1, UGT2B17, MAPK1, RRBP1, MCM6, MAPK3, SLC38A10, DIAPH1, DCAF7, SRP72, AK4, ESYT1, AASS, PDCD5, SUPT6H, PUS1, ABHD11, OXSR1, BOLA2, PRPF19, NDUFA11, RPRD1A, SQOR, LMAN1, PBDC1, PHGDH, ATP6V1E1, PIP4K2C, SDHA, FOXA1, MRPL13, GRWD1, MRPL30, GATD3, PABPN1, SEC24A, ANXA4, SLC1A5, GAK, ADSL, IARS2, ASS1, SON, SERPINB6, RAB11B, ZNF207, CRYL1, EXOSC3, PUS7, NPEPPS, PDHB, SRRM1, MCM2, UBXN7, ACTN1, RFC2, C8orf82, GTF2F2, GLRX3, CUL4A, SCFD1, USP5, PCBD1, RO60, FADS1, SLC25A4, NARS1, GET3, HADHB, ZC3H11A, OCIAD2, NDUFS1, NDUFB9, GCLM, SSB, TRIAP1, PPIL1, PTGR2, RPL32, FUS, TES, MARCKS, DPY30, SLTM, RPL27, ALDH9A1, THEM6, GSTO1, CLTA, GCAT, CBX1, NAGA, YTHDC1, NDUFA7, NT5DC1, HNRNPH2, ACLY, UTRN, TUFM, COX17, RHOT1, PLCB4, RBM15, HARS1, SLC25A11, MAK16, ATP6AP1, RPS3, SEC63, NDUFS6, FBL, EXOC1, EBNA1BP2, TK2, XYLB, GAPDH, LHPP, FDFT1, CCDC51, MPC2, ATL3, PDK1, ARHGAP1, NDUFAB1, VPS26A, UACA, ENDOD1, SRPK1, CERS4, MTDH, MPST, NAAA, MYO6, LARS1, POGZ, DSP, MEPCE, UFL1, RAD23B, FDPS, RECQL, GMPPA, VDAC2, PDS5B, SH3BGRL3, ITPK1, CTNNA2, ENY2, YLPM1, COX7A2L, ANK3, PCK2, LMAN2, ABHD10, SNU13, ALDH2, VTA1, ACO2, BPNT2, MAOA, RTCB, ECHDC3, HIBADH, ELAC2, MB, RBM15B, TST, ALDH3A2, GRB10, RPP40, MRPS7, DARS2, MAT2A, NIPSNAP2, ACSL1, TBCA, MAZ, RBM10, SNX12, ZNF217, TXNDC17, ALDH5A1, SOAT1, HBS1L, MMAB, PRPF8, TPP1, SERF2, AADAT, GLYATL1, TERF2IP, MAP1B, MRPS11, PAICS, FLNB, NAGLU, EPHX2, ABCC1, ME2, RARS1, PYGB, IBA57, TMEM109, RPL38, CCDC86, SRP68, XPO5, PARN, RPA3, PTMA, ZYX, CORO1B, UBQLN2, ILF2, PGM2, TRAP1, MYH9, NAMPT, KPNB1, TIMM17A, CHERP, BTF3, UBE2I, RPN2, RBM12B, DYNC1H1, HNRNPD, RMDN1, COPG2, RPS25, SSR4, METAP1, H1-5, SLC71A1, CDC73, RBM39, PRSS8, ZC3H4, RFC5, PSMD5, PRMT5, IGBP1, MRPS31, RGS10, VASP, ERGIC1, VPS26B, USO1, PCNA, SNRPA, CCT4, PRPSAP1, PREP, RPRD1B, TPD52, PDLIM5, B2M, LARP4, RDH11, GALK1, MRPS34, USP7, MRPL37, CKAP4, HAGH, MBLAC2

Column: 41467_2020_16126_MOESM4_ESM.xlsx-3D_BIC_LN_p0_05_FC1_5-Gene_names
Caption: parental LNCaP and ARI-resistant cells, cultured in both 2D and 3D conditions (Supplementary Data **1**)  Supplementary Data 1
Genes (194): IBA57, SQOR, ZC3H11A, CISD2, GTF2F2, ALDH3A2, ACADSB, TPT1, HDAC2, PGRMC2, CARS1, NASP, MAP1B, PGM1, ANK3, DECR1, PFKP, BCKDHA, ACO1, THUMPD3, USP10, UCHL3, LAMB1, UGT2B17, ISG15, PPP2R2A, HPRT1, LHPP, EZR, ATP1B3, FTH1, EHD4, NPM3, HIBCH, EIF3J, TRIM25, SQSTM1, TMEM41B, USP5, ME2, GGH, FLNB, COQ9, PEPD, TMEM205, STK39, EPHX1, GOLM1, PSMD5, COASY, GLYATL1, APOO, TFAM, S100A11, RDX, FN1, ABRACL, EPS8L2, SEC23B, UFSP2, APPL1, BPNT1, LAMB2, TBC1D5, MACROD1, MTREX, GULP1, CTNNA2, FXR2, NIPSNAP3A, BCKDHB, EGFR, SDSL, CPPED1, DTYMK, PSAT1, DEGS1, DARS2, SIL1, MRPS5, DSP, MRPL28, STRBP, FDFT1, AIDA, NEK9, MME, STAT3, SIAE, TST, ME1, NAP1L1, GSTZ1, CAPNS1, HYOU1, CHD1, SRRT, CCDC86, LRPAP1, DHX36, PDLIM5, TOP2B, NAGLU, HEBP2, DTX3L, MSMO1, ACSL1, DSTN, THOC1, KLK3, HMGA1, THOC5, ACAT2, THOC6, GOLIM4, MAOA, MAGEA10, B2M, CIRBP, LARP4, UAP1, GTF2A2, ASPH, NID1, DPYSL2, SUPT5H, ATP5ME, ASAH1, DHPS, GDF15, GLG1, LAMA1, HDDC2, SUCLA2, TWF2, FKBP5, IQGAP2, NQO1, DNPH1, ALDH2, HIBADH, PARP9, UFL1, IGF2R, DLAT, GNL2, ARG2, NHERF2, GANAB, BAG2, TAGLN2, ZMPSTE24, PLCB4, HMBS, TMA7, VTA1, ACADM, PLOD1, UBA2, STEAP1, HMGCS1, DECR2, ATP1B1, MIPEP, SOD2, GRB10, ALCAM, ENDOD1, CYP51A1, BROX, MGMT, CBR4, GFUS, FADS2, PLPP1, NCAM2, OXCT1, GPX1, ZNF326, SH3GLB2, LASP1, SUMO1, NFU1, PCK2, MAGEA4, HAT1, IRF2BP2, NIPSNAP2, NTMT1, OSBPL8, ACSL3, CHPT1, DDX21, LAMC1

Column: 41467_2020_16126_MOESM4_ESM.xlsx-3D_APA_LN_p0_05_FC1_5-Gene_names
Caption: parental LNCaP and ARI-resistant cells, cultured in both 2D and 3D conditions (Supplementary Data **1**)  Supplementary Data 1
Genes (327): TBCD, OSBPL8, ARRB1, NAGK, FAH, AARS1, MAGEA10, THNSL1, UQCRB, FTH1, USP5, LAMB2, ZNF292, AKT1S1, OXCT1, DECR2, TFB2M, RRM2, GTF2E1, MRPL28, ASNS, B2M, PLOD1, CBX3, ALDOC, PCBD1, THOC2, ACAD8, STXBP3, PTGR1, CPNE3, FN1, NARS1, HIGD1A, UGDH, ENDOD1, IGF2R, PPOX, NAGLU, THOC1, HAT1, ATP13A1, CWC15, STK39, DTYMK, IPO7, LPCAT1, TRIM25, ACSL3, NFU1, BCKDHA, MRPL24, ALDH2, GNB2, EZR, ALDH5A1, HSD17B8, NADK2, MORF4L2, UBA2, TUFM, MAP7, GRWD1, GSTZ1, TFRC, ALDH3A2, TAGLN2, NDRG1, GGH, ABCC1, DGLUCY, PYGB, MAP1B, ASMTL, DPYSL2, STOML2, GDF15, FAM162A, REEP6, SH3GLB2, CPPED1, VBP1, MPC2, YIF1A, EEF1D, THOC6, PGRMC2, FDPS, CFL2, CALU, BAIAP2, NDUFA6, TM7SF2, LSM8, MRPL23, TPT1, GALE, UAP1, ACAT1, SDR39U1, H1-0, PPIF, PDF, GSTK1, LAP3, ERGIC1, OXSM, HDAC2, EGFR, MAD2L1, PARP1, FAM50A, RBM47, FADS2, UFL1, GFPT1, FEN1, RCC1, LASP1, SELENBP1, TARS1, SEC63, LCP1, CAST, TSR1, AKAP8, HADHB, PRKD1, FDFT1, PLCB4, GPX1, ACADSB, UGT2B17, MGMT, G6PD, GALNT3, SGPL1, PDLIM5, DIAPH1, DARS2, SQOR, SEC61B, NUP88, SUCLA2, TMEM41B, ATP1B1, EXOSC4, COQ3, THUMPD3, GPD2, ACOX1, APOO, GAMT, SLC1A5, OXSR1, ZC3HAV1, ME1, FDXR, BKGD, OCLN, MRPL18, NDUFA12, DECR1, PYCR1, TST, SRRT, NQO1, CBR4, NASP, REXO2, HEBP1, NTMT1, ALDH9A1, SCARB2, ERO1A, PTGR2, MRPS31, AMACR, PSMD5, PCK2, ATP1B3, HMGCS1, ADI1, KLK3, FXR2, EXOSC10, PRKACB, ITPK1, MRPL37, TSPO, SLC35E1, DAP, IBA57, LAGE3, RTN3, SMC4, PAK2, HMGCS2, NCSTN, NIPSNAP3A, NAP1L1, TBL3, ALCAM, RFC4, MTA2, TBCA, ACSM3, SDSL, EPHX2, C1orf116, ZNF143, FKBP5, HBS1L, AKR7A2, CERS4, TPM4, ACSL1, TOP2B, COX6C, SORD, BCKDHB, TBC1D5, COASY, HYOU1, LSM6, DDAH2, RDX, NUDT19, GBE1, APRT, SPR, UFSP2, CLGN, TOM1L1, S100A11, SIL1, DEGS1, RER1, HK2, MRPL38, CTSH, SQSTM1, GLMN, LDHA, PSPH, NUCB1, LMNA, TMEM205, AIMP2, ANK3, IQGAP2, LDHD, STEAP1, APPL1, CAT, HIBADH, PFKP, ERP44, EDC3, GNS, NME1, GCLM, MRPS30, DPM1, ENO2, EPHX1, SMIM20, IRF2BP2, IDH1, NIPSNAP2, USP10, MRPL27, DHX36, SRM, CIRBP, PCCB, TPD52L1, NCAPG, STAT3, RAB14, H1-5, TCERG1, CCDC86, RBM10, CBS, LYAR, PNPO, NCAM2, MRPL47, HIBCH, GLYATL1, AIDA, SOD2, GLO1, SFXN3, H1-10, RAB5B, CTSB, UCHL5, NDUFA7, SSR1, TMA7, WARS1, ME2, CHPT1, PHGDH, CHD1, F11R, LIMA1, TOLLIP, SLC3A2, CTSD, MYO1C, NHERF1, ABCD3, GLG1, TRA2B, C8orf82, GTF2F2, VTA1, CARS1, PPME1, USP15, DNPH1, SIAE, BROX, PGK1

Column: 41467_2020_16126_MOESM4_ESM.xlsx-3D_ENZ_LN_p0_05_FC1_5-Gene_names
Caption: parental LNCaP and ARI-resistant cells, cultured in both 2D and 3D conditions (Supplementary Data **1**)  Supplementary Data 1
Genes (602): DLAT, NASP, PAK2, CNPY3, SLC3A2, NT5DC2, SEC24B, G6PD, PPP3CA, EZR, DPM1, TBCB, ASS1, LAP3, BUD31, FLAD1, NAA10, HNRNPA3, CLUH, CBS, ANP32A, DNASE2, ANP32E, SERPINH1, SRSF2, ACSL3, PSME1, ZC3H4, SMS, MARCKS, RPS15, UCHL3, ABHD14B, TFB2M, EEF2, RBM12B, NPM1, PGLS, COQ8A, STRBP, RPL11, NUCB1, MAP7, HAT1, BTF3L4, PYCR1, RPL19, RRP15, MARS2, CFL2, DNPEP, OAS2, SCARB2, NDUFB3, STAU1, HNRNPA1, ATP1B1, GCDH, DEGS1, CHTOP, USO1, DLG1, PDXDC1, SSBP1, HMBS, FIP1L1, CLPB, PCYT2, MAP2K3, CANX, MRPL23, FUS, SH3GLB2, FDX1, GFPT1, UGDH, MME, SEH1L, PGAM1, DBI, MDC1, SAMHD1, NR2C2AP, RDX, GNPDA1, PNPO, VPS4A, BCKDHA, RPS23, HNRNPL, PDIA4, ACTN4, BST2, LASP1, RAB21, CPPED1, ABCB6, RCL1, IFIT5, PTRH2, CARS1, ACAT1, RBM47, TRIAP1, NME3, MESD, RRBP1, ARPP19, SCLY, PPOX, SUPT5H, PGK1, RABGGTB, NDUFS4, DNAJC19, VASP, DHPS, DYNC1LI2, RPL24, MRPS5, CPNE3, RFC4, RCN1, HLA-C, POLDIP3, ATP13A1, GART, SLC35E1, AP1B1, RPS14, HMGCS2, TCERG1, NHERF1, CDV3, GPX1, GFM1, NARS1, RAB1B, TBL2, PPIH, UTP14A, ERO1A, ERAL1, COPA, NUCKS1, SMNDC1, CKAP4, DHX36, SOD2, NDUFAB1, LARP4, SOD1, TCEA1, H3C15, SPTAN1, RPS17, SEC24A, HDGFL2, HEBP1, CCDC86, PML, VTA1, ALDH3A2, SRP9, CHCHD6, SIL1, SNRPF, GLYATL1, EPM2AIP1, PLEC, XPOT, DHRS7, MINPP1, PPP1R14B, RBM17, SMC4, YWHAH, GLO1, MAOA, ARL1, SON, RPA1, PRSS8, EIF3M, FLOT1, BCAS2, ATP1B3, STX5, NFIX, SMU1, RNH1, IFIT2, AP2A1, MPST, TWF1, HDDC3, SLC16A1, DNAJA2, PYGB, ACBD3, PTGR1, RDH11, GSTK1, NCAPG, FKBP11, MAGT1, SRRM1, DHRS2, FAM50A, USP5, PSMB7, MOV10, CMPK2, FKBP5, PRPF38A, NENF, SQOR, EBP, MGMT, PPCS, PEPD, CRELD2, CCDC6, HUWE1, APOL2, IRF2BPL, TOP2B, HSD17B8, ABCD3, DCAF7, PRPS1, MAGEA10, MRPL24, GMFB, TAF15, GTF2F2, PRKD1, ZFPL1, EIF2AK2, G3BP2, ETHE1, PGRMC2, RPL10, ATP5ME, NUDT19, SF3A3, HNRNPH2, TXNDC5, OAS1, RAB10, LAMB1, SREK1, TRMT5, IDH3A, GTF2E1, ARF6, SDSL, NIBAN2, NAPA, EDC3, ABCD1, RBBP4, COA6, ACSL1, EPHX2, ME2, CSTB, DDX21, AKT1S1, PBK, PDLIM1, MGME1, PRDX2, PLIN3, ADI1, AACS, CMC1, MIPEP, STK39, TIAL1, MAVS, PPP6R3, NCSTN, DIDO1, ZC3H14, STIM1, LEO1, ACOT7, CBX4, GCLM, QDPR, MLH1, THUMPD3, PSME2, SRPRB, ALDH2, SNX12, CLNS1A, MRPL27, ZW10, TXNL1, DTX3L, CAT, DHFR, CYP51A1, HERC6, SRP19, UTP3, TMT1A, TOM1, ADRM1, CIAPIN1, PPM1G, RPS15A, TMPO, CAPNS1, CTSD, CHPT1, PITPNB, NFU1, RBBP9, TMX1, SEL1L, FKBP3, NID1, LSS, FDPS, SHTN1, GULP1, HADHB, PSMB6, CDH1, PFDN5, CYB5R1, PCK2, BCCIP, S100A11, PPP1R7, SCAMP2, PDHA1, GCSH, RBBP7, NUBP1, HEBP2, PLOD1, MRPL44, TMEM41B, NIPSNAP2, PGM3, TOMM22, DDX60, H1-10, SIAE, NAE1, KGD4, LSM14A, SNRPA, VAT1, IFIT3, ANKFY1, PTMA, GBE1, ERAP1, PHGDH, ZNF207, PGD, GAK, PCYOX1L, ELOC, BCKDK, HAGH, UACA, CYB5R3, ANK3, DECR2, RFC1, TSPO, GRK2, UQCR10, RRP1B, DNPH1, RRP9, OXCT1, MTAP, CHORDC1, KLK3, STAT1, H1-5, LAMA1, RAD23B, SRSF6, RPL37A, EPHX1, HDAC2, UAP1, MTCH2, PARP9, MRPL1, CDK5RAP3, NDUFS8, IFITM3, CHD1, ACAT2, TBL3, UGP2, MBOAT7, MRPL22, RBMX, LMAN2, TRNT1, NAP1L1, GLTP, H3C1, COMMD9, ALDH4A1, FUBP3, PSPH, VIM, PRKCD, EGFR, GNB2, GALK1, NAGLU, PRUNE2, MCM7, DTYMK, CLTA, CDK4, RAB5C, C1QBP, B2M, NME1, RNF40, NUTF2, ACADSB, TAGLN2, ARPC1A, ALDH9A1, DNAJA1, PSME3, HACL2, TST, CTSB, PDK1, MPI, MYH9, ISG15, UFL1, HK2, PIR, HSPG2, UBXN1, OSBPL8, FOXA1, RNF213, MRPS7, AKAP8, PDLIM5, CCS, LMNA, LANCL1, TOR1AIP1, IFNK, DECR1, SRRT, FTH1, GNL3, RIGI, DDX28, SKIC8, PPP1R8, CUL4A, IDH1, ADNP, GPD2, USP15, PGM1, PMPCA, ATP6AP1, CLGN, LGALS3BP, CCAR1, COA4, NADK2, PITRM1, AIDA, FN1, UBA2, OCIAD1, PDCD11, SRXN1, NIPSNAP1, MMGT1, SMC2, LYPLA1, PPIL4, PTMS, P4HB, UCHL5, SH3BGRL3, CISD3, OAS3, SERBP1, MRPL16, ABRACL, COX17, SURF6, PRR36, MIF, TMEM132A, FARSA, METAP2, RTN3, SF3A2, MRPL20, PLS1, PSMD5, GOLGA2, LRPAP1, HDHD5, MARCKSL1, SUMF2, EMC1, TMA7, MSMO1, GSTZ1, PLAA, DSTN, PDHX, TUBA4A, SEC61B, BID, NQO1, OASL, TPT1, RAB5B, ITPA, GAPDH, SLFN5, PSAT1, SORD, CISD1, SPTBN2, MRPL10, ISOC2, KTN1, SMARCC1, NCAM2, NHERF2, LAMC1, CIRBP, APEH, MYCBP, TRIM25, UGT2B17, HDDC2, HMGA1, ALDH5A1, NUDT2, EIF4A2, SQSTM1, ALCAM, DNAJC7, ARPC5L, CLIC4, HSPA14, DFFA, UTRN, CPT1A, DLST, PMM2, RPL26, GDF15, HNRNPK, OCLN, SPCS2, MTPN, FH, ME1, IFIT1, LAMB2, HSPE1, THNSL1, AP1M2, ECHDC3, HLTF, GGH, STAT3, DDRGK1, HIBCH, POR, SNAP23, LCP1, NDUFA9, ELAVL1, TLE3, NONO, CD59, PHF6, AHNAK, GRSF1, DDX39B

Column: 41467_2020_Article_16126.nxml--Unnamed_0
Caption: lines, in both 2D and 3D conditions. We generated a proteomic panel consisting of **1**  Proteins commonly modulated in ARI (FC = 1.5, p < 0.05) in 2D and 3D culturesGene nameSQRDLEPHX1ATP1B1ALDH3A2DECR1TSTFOLH1USP5NASPVTA1TPT1PDLIM5KLK3
Genes (13): VTA1, NASP, USP5, ALDH3A2, SQOR, PDLIM5, DECR1, EPHX1, KLK3, ATP1B1, FOLH1, TST, TPT1
